Paper: PMC11876634
Gene lists read by software from the paper's tables and supplementary files (Rummagene). Names were converted to human gene symbols, whatever the organism studied; row order is not kept.

Column: 41598_2025_89601_MOESM1_ESM.xlsx-Table_S1-All_bile_acid_related_targets
Genes (1171): AADAC ABCA1 ABCB1 ABCB11 ABCB4 ABCC2 ABCC3 ABCC4 ABCC5 ABCD1 ABCD2 ABCD3 ABCG1 ABCG5 ABCG8 ABHD10 ABHD14B ABHD2 ABI1 ABI2 ABL1 ACAA1 ACACA ACACB ACADM ACAT2 ACBD4 ACBD5 ACKR3 ACLY ACO2 ACOT2 ACOT4 ACOT6 ACOT8 ACOX1 ACOX2 ACOX3 ACOXL ACSM1 ACSM2A ACSM2B ACSM4 ACSM5 ACSS1 ACSS2 ACTB ACTG1 ACTR2 ACTR3 ACY1 ACY3 ADAM17 ADCY1 ADCY2 ADCY3 ADCY4 ADCY5 ADCY6 ADCY7 ADCY8 ADCY9 ADCYAP1 ADCYAP1R1 ADGRF4 ADH1A ADH1B ADH1C ADH4 ADH5 ADH6 ADH7 ADM ADM2 ADORA2A ADORA2B ADRB1 ADRB2 ADRB3 AGER AGO1 AGO2 AGO3 AGO4 AGPS AGXT AGXT2 AHCY AHCYL1 AHR AHRR AIP AKAP13 AKR1A1 AKR1B1 AKR1B10 AKR1B15 AKR1C1 AKR1C2 AKR1C3 AKR1C4 AKR1D1 AKR7A2 AKR7A3 AKR7L AKT1 ALAS1 ALB ALDH1A1 ALDH1B1 ALDH2 ALDH3A1 ALDH3A2 ALOX5AP AMACR AMFR AMIGO2 ANGPTL3 ANGPTL4 ANKRD1 AOC1 AOC2 AOC3 APOA1 APOA2 APOA5 APOC1 APOC2 APOC3 APOC4 APOD APOE APP ARL4C ARL5B ARNT ARNT2 ARPC1A ARPC1B ARPC2 ARPC3 ARPC4 ARPC5 ARRB1 ARRB2 ARV1 AS3MT ASPNAT ATAD1 ATF6 ATP5F1A ATP5F1B ATP5MC1 AVP AVPR2 B3GNT5 BAAT BAG6 BAIAP2 BAX BCAT1 BCAT2 BCS1L BHLHE40 BHMT BHMT2 BIRC2 BIRC3 BLVRB BPHL BPNT1 BPNT2 BRK1 BTK C3 C3AR1 CALCA CALCB CALCR CALCRL CALM1 CALM2 CALM3 CAMLG CAMP CAP2 CARM1 CASP1 CAT CAVIN2 CBR1 CBR3 CCL2 CCL20 CCND1 CD163 CD247 CD3G CDC37 CDC42 CDC42EP3 CDK1 CDK4 CDK8 CDKN1B CDKN1C CDO1 CEPT1 CES1 CES2 CES3 CES4A CES5A CETP CGA CH25H CHAC1 CHAC2 CHCHD10 CHCHD2 CHCHD3 CHCHD4 CHCHD5 CHCHD7 CHD9 CHDH CHKA CHKB CHPT1 CHST1 CHST10 CHST11 CHST12 CHST13 CHST14 CHST2 CHST3 CHST4 CHST5 CHST6 CHST7 CHST8 CHST9 CMBL CMC2 CMC4 CNDP2 COA4 COA6 COMT COX17 COX19 CPEB4 CPT1A CPT2 CRAT CREB1 CREBBP CRH CRHR1 CRHR2 CRK CROT CS CSAD CTH CTSG CUBN CUL1 CYB5A CYB5B CYB5R3 CYBA CYC1 CYFIP1 CYFIP2 CYP11A1 CYP11B1 CYP11B2 CYP17A1 CYP19A1 CYP1A1 CYP1A2 CYP1B1 CYP20A1 CYP21A2 CYP24A1 CYP26A1 CYP26B1 CYP26C1 CYP27A1 CYP27B1 CYP27C1 CYP2A13 CYP2A6 CYP2A7 CYP2B6 CYP2C18 CYP2C19 CYP2C8 CYP2C9 CYP2D6 CYP2E1 CYP2F1 CYP2J2 CYP2R1 CYP2S1 CYP2U1 CYP2W1 CYP39A1 CYP3A4 CYP3A43 CYP3A5 CYP3A7 CYP3A7-CYP3A51P CYP46A1 CYP4A11 CYP4A22 CYP4B1 CYP4F11 CYP4F12 CYP4F2 CYP4F22 CYP4F3 CYP4F8 CYP4V2 CYP4X1 CYP4Z1 CYP51A1 CYP7A1 CYP7B1 CYP8B1 CYSLTR1 CYSLTR2 DAO DBI DDO DECR2 DHCR24 DHCR7 DHFR2 DHRS4 DMGDH DNAJB1 DNAJC15 DNAJC19 DNAJC7 DNER DNM1 DNMT3A DOCK1 DPEP1 DPEP2 DPEP3 DRD1 DRD5 DVL1 DVL2 DVL3 EBP ECH1 ECI2 EDN2 EEPD1 EGFR EGR1 EHHADH ELMO1 ELMO2 ELOVL6 EMD ENC1 ENTPD1 ENTPD5 EP300 EPB41L4B EPHA2 EPHA3 EPHX1 EPHX2 ESD ESR1 ETNK1 ETNK2 FABP1 FABP6 FASN FCGR1A FCGR2A FCGR3A FDFT1 FDPS FDX1 FDX2 FDXR FGD4 FGF13 FGF19 FGF21 FGFBP1 FGFR4 FGR FIS1 FKBP5 FMO1 FMO2 FMO3 FMO4 FMO5 FN1 FOXO1 FSHB FSHR FTH1 FTL FURIN FXN FXR1 FYN FZD7 G6PD GAD1 GAD2 GADD45B GAL3ST1 GAL3ST2 GAL3ST3 GAL3ST4 GC GCC1 GCG GCLC GCLM GDAP1 GET1 GET3 GET4 GFER GGCT GGPS1 GGT1 GGT5 GGT6 GGT7 GHRH GHRHR GIP GIPR GLP1R GLP2R GLYAT GLYATL1 GLYATL2 GLYATL3 GNAI1 GNAI2 GNAI3 GNAS GNAT3 GNAZ GNB1 GNB2 GNB3 GNB4 GNB5 GNG10 GNG11 GNG12 GNG13 GNG2 GNG3 GNG4 GNG5 GNG7 GNG8 GNGT1 GNGT2 GNMT GNPAT GPAM GPBAR1 GPER1 GPHA2 GPHB5 GPR15 GPR150 GPR153 GPR176 GPR20 GPR25 GPR27 GPR32 GPR39 GPR45 GPR83 GPR84 GPS2 GPX1 GPX2 GPX3 GPX4 GPX5 GPX6 GPX7 GRB2 GRK2 GRK3 GRK5 GRK6 GRPEL1 GRPEL2 GSDMD GSK3A GSR GSS GSTA1 GSTA2 GSTA3 GSTA4 GSTA5 GSTCD GSTK1 GSTM1 GSTM2 GSTM3 GSTM4 GSTM5 GSTO1 GSTO2 GSTP1 GSTT1 GSTT2 GSTT2B GSTZ1 HACL1 HAO1 HAO2 HBEGF HCK HDAC3 HELZ2 HEMK2 HES1 HGF HMGCL HMGCR HMGCS1 HMOX1 HNMT HPGDS HRH2 HS2ST1 HS3ST1 HS3ST2 HS3ST3A1 HS3ST3B1 HS3ST4 HS3ST5 HS3ST6 HS6ST1 HS6ST2 HS6ST3 HSCB HSD11B1 HSD11B2 HSD17B1 HSD17B11 HSD17B12 HSD17B14 HSD17B2 HSD17B3 HSD17B4 HSD17B7 HSD3B1 HSD3B2 HSD3B7 HSP90AA1 HSP90AB1 HSPA1A HSPA9 HSPD1 HTR4 HTR6 HTR7 IAPP IDE IDH1 IDH3G IDI1 IDI2 IFNG IGFBP1 IL10 IL11 IL12A IL12B IL17B IL18 IL1A IL1B IL2 IL6 INMT INS INSIG1 INSIG2 INSL3 IP6K3 IRS2 ITGA5 ITGB1 ITPR1 ITPR2 ITPR3 JUN JUNB JUND KAT2B KCNAB1 KCNAB2 KCNAB3 KDM1A KDM1B KDM3A KDM4A KEAP1 KLK15 KPNB1 KTN1 LBR LDHD LDLR LDLRAP1 LGMN LHB LHCGR LINC02210-CRHR1 LONP2 LPIN1 LPL LRP2 LRRC8A LSS LYN MAFF MAFG MAOA MAOB MAPK1 MAPK14 MAPK3 MAPK8 MAT1A MAT2A MAT2B MBTPS1 MBTPS2 MC1R MC2R MC3R MC4R MC5R MDH1 ME1 MED1 MED15 MEFV MFGE8 MGST1 MGST2 MGST3 MLYCD MOV10 MPV17 MSMO1 MTARC1 MTARC2 MTF1 MTHFR MTOR MTR MTRR MTX1 MTX2 MVD MVK MYC MYH2 MYH9 MYLIP MYO10 MYO1C MYO5A MYO9B MYOF NAA20 NAA30 NAA40 NAA50 NAA80 NAT1 NAT10 NAT14 NAT2 NAT8 NAT9 NAV3 NCK1 NCKAP1 NCKAP1L NCKIPSD NCOA1 NCOA2 NCOA3 NCOA6 NCOR1 NCOR2 NDST1 NDST2 NDST3 NDST4 NDUFB8 NFE2L2 NFKB1 NFKB2 NFYA NFYB NFYC NLRP3 NNMT NOS2 NOX1 NOXA1 NOXO1 NPS NPSR1 NQO1 NQO2 NR0B2 NR1H2 NR1H3 NR1H4 NR1I2 NR1I3 NR3C1 NRG1 NRIP1 NSDHL NT5E NUDT19 NUDT7 OPLAH OSBP OSBPL1A OSBPL2 OSBPL3 OSBPL6 OSBPL7 OSBPL9 OTC OTOF P2RX4 P2RX7 P2RY11 PAM16 PAOX PAPSS1 PAPSS2 PCK1 PCYT1A PCYT1B PCYT2 PDE10A PDE11A PDE1A PDE1B PDE2A PDE3A PDE3B PDE4A PDE4B PDE4C PDE4D PDE7A PDE7B PDE8A PDE8B PDGFB PDK4 PECR PEMT PEX1 PEX10 PEX11B PEX12 PEX13 PEX14 PEX16 PEX19 PEX2 PEX26 PEX3 PEX5 PEX6 PEX7 PGD PHYH PIAS4 PIK3CA PIPOX PITRM1 PLCG1 PLCG2 PLD1 PLIN1 PLK2 PLPP6 PLTP PMP2 PMPCA PMPCB PMVK PODXL2 POLK POMC POR POU5F1 PPARA PPARD PPARG PPARGC1A PPARGC1B PPP1R14C PRDX1 PRDX6 PRKAA1 PRKAA2 PRKAB1 PRKAB2 PRKACA PRKACB PRKACG PRKAG1 PRKAG2 PRKAG3 PRKAR1A PRKAR1B PRKAR2A PRKAR2B PRKX PRNP PRRG4 PSMC5 PSTPIP1 PTGDR PTGER2 PTGER4 PTGES3 PTGIR PTGIS PTGR1 PTGS1 PTGS2 PTH PTH1R PTH2 PTH2R PTHLH PTK2 PTPA PXMP2 PXMP4 PYCARD RAC1 RAMP1 RAMP2 RAMP3 RAN RBP4 RELA RGS2 RHBDF2 RLN2 RLN3 RNF139 RPS27A RXFP1 RXFP2 RXRA RXRB S100P SAMM50 SAR1A SAR1B SARDH SC5D SCAP SCARB1 SCD SCNN1A SCP2 SCT SCTR SEC13 SEC14L1 SEC23A SEC23B SEC24A SEC24B SEC24C SEC24D SEC31A SEC31B SEC61B SEC61G SERP1 SERPINA1 SERPINA6 SERPINB2 SERPINB9 SERTAD2 SGTA SHC1 SHMT1 SHMT2 SIRT1 SLC10A1 SLC10A2 SLC19A2 SLC25A12 SLC25A13 SLC25A17 SLC25A4 SLC25A6 SLC26A1 SLC26A2 SLC27A1 SLC27A2 SLC27A5 SLC2A1 SLC2A10 SLC2A11 SLC2A12 SLC2A13 SLC2A14 SLC2A2 SLC2A3 SLC2A4 SLC2A5 SLC2A6 SLC2A7 SLC2A8 SLC2A9 SLC35B2 SLC35B3 SLC35D1 SLC39A1 SLC39A10 SLC39A11 SLC39A12 SLC39A13 SLC39A14 SLC39A2 SLC39A3 SLC39A4 SLC39A5 SLC39A6 SLC39A7 SLC39A8 SLC39A9 SLC51A SLC51B SLC5A1 SLC5A10 SLC5A11 SLC5A12 SLC5A2 SLC5A3 SLC5A4 SLC5A5 SLC5A6 SLC5A7 SLC5A8 SLC5A9 SLC6A1 SLC6A11 SLC6A13 SLC6A14 SLC6A15 SLC6A16 SLC6A17 SLC6A18 SLC6A19 SLC6A2 SLC6A20 SLC6A3 SLC6A4 SLC6A5 SLC6A6 SLC6A7 SLC6A8 SLC6A9 SLC7A11 SLC7A5 SLCO1A2 SLCO1B1 SLCO1B3 SLCO2B1 SMARCA1 SMARCD3 SMC1A SMOX SNAI2 SOD1 SOD2 SOD3 SP1 SPINK13 SPRY1 SQLE SQSTM1 SRC SRD5A1 SRD5A2 SRD5A3 SREBF1 SREBF2 SRGN SRPX2 SRXN1 STAR STARD3 STARD3NL STARD4 STARD5 STARD6 STAT3 STOM STX1A STX5 SUGT1 SULT1A1 SULT1A2 SULT1A3 SULT1A4 SULT1B1 SULT1C2 SULT1C3 SULT1C4 SULT1E1 SULT2A1 SULT2B1 SULT4A1 SULT6B1 SUMO2 SYK TAAR1 TAAR2 TAAR5 TAAR6 TAAR8 TAAR9 TAFAZZIN TBL1X TBL1XR1 TBXAS1 TGFA TGFB1 TGFB2 TGFBR2 TGFBR3 TGS1 THBD TIMM10 TIMM10B TIMM13 TIMM17A TIMM17B TIMM21 TIMM22 TIMM23 TIMM44 TIMM50 TIMM8A TIMM8B TIMM9 TM7SF2 TNF TNFAIP3 TNRC6A TNRC6B TNRC6C TNS4 TOMM20 TOMM22 TOMM40 TOMM5 TOMM6 TOMM7 TOMM70 TPMT TPST1 TPST2 TRMT112 TSC22D3 TSHB TSHR TSPO TSPOAP1 TXN TXNIP TXNRD1 TXNRD3 TYMS TYSND1 UBA52 UBB UBC UBE2D1 UBE2D2 UBE2D3 UBE2I UBE2J2 UBL4A UGDH UGP2 UGT1A1 UGT1A10 UGT1A3 UGT1A4 UGT1A5 UGT1A6 UGT1A7 UGT1A8 UGT1A9 UGT2A1 UGT2A2 UGT2A3 UGT2B10 UGT2B11 UGT2B15 UGT2B17 UGT2B28 UGT2B4 UGT2B7 UGT3A1 UGT3A2 USP9X VAMP2 VAPA VAV1 VAV2 VAV3 VDAC1 VDR VIP VIPR1 VIPR2 WAS WASF1 WASF2 WASF3 WASL WIPF1 WIPF2 WIPF3 WNT5A YES1 YY1 ZFAND6 ZIC2
